Source: Rummagene, which extracts columns of genes from supplementary tables. Genes are given as human symbols even where the study used another organism, and not in the table's order.

Genes (10): KRT10 KRT18 KRT17 KRT20 KRT23 KRT9 KRT24 KRT16 KRT15 KRT19
Column: 13063_2021_5180_MOESM1_ESM.docx-6-Animal_No
Caption: trial is attached as an additional file, accessible from the Trials website (Additional file **1**)  Additional file 1. Full Study Protocol

Genes (9): KRT9 KRT4 KRT1 KRT16 KRT5 KRT3 KRT7 KRT10 KRT15
Column: 13063_2021_5180_MOESM1_ESM.docx-7-Animal_No
Caption: trial is attached as an additional file, accessible from the Trials website (Additional file **1**)  Additional file 1. Full Study Protocol

Paper: PMC8042350
